Paper: PMC1929140
Source: Rummagene, which extracts columns of genes from supplementary tables. Genes are given as human symbols even where the study used another organism, and not in the table's order.

Column: gb-2007-8-5-r70.nxml--Unnamed_0
Caption: that is adjacent to the polymerase epsilon gene, and part of the amplified target (F33H**2**)  mRNA ratios for NER and NER-related genes in embryonic, young, and aging adult glp-1 nematodes raised at 25°CHuman NER and NER-related genesXPCRAD23A/BCETN2XPARPA1RPA2ERCC3 (XPB)ERCC2 (XPD)GTF2H1GTF2H2GTF2H3GTF2H4GTF2H5 (TTDA)CDK7CCNHMNAT1ERCC5 (XPG)ERCC1ERCC4 (XPF)LIG1CKN1 (ERCC8)ERCC6 (CSB)XAB2 (HCNP)DDB1DDB2TFF2MMS19L (MMS19)
Genes (17): CCNH, CDK7, CETN2, DDB1, DDB2, ERCC1, GTF2H1, GTF2H2, GTF2H3, GTF2H4, LIG1, MNAT1, RPA1, RPA2, TFF2, XPA, XPC
